Paper: PMC7023756
Source: Rummagene, which extracts columns of genes from supplementary tables. Genes are given as human symbols even where the study used another organism, and not in the table's order.

Column: ACP2020-3750294.nxml--Subunit
Caption: Many studies have investigated the correlation between overexpressed MCMs and adverse prognosis (**Table 2**)  Prognostic roles of the MCM proteins in different types of cancerNegative correlation between MCM expression level and prognostic outcomesMCM2MCM3MCM4MCM5MCM6MCM7MCM8MCM10Positive correlation between MCM expression level and prognostic outcomesNot qualified to be an independent prognostic marker
Genes (8): MCM10, MCM2, MCM3, MCM4, MCM5, MCM6, MCM7, MCM8
